Paper: PMC4756857
Source: Rummagene, which extracts columns of genes from supplementary tables. Genes are given as human symbols even where the study used another organism, and not in the table's order.

Column: supp_gkw004_nar-03161-n-2015-File007.xlsx-S12_-_codons_and_AAs-Unnamed_6
Caption: SUPPLEMENTARY DATA
Genes (8): AGA ATM CGA FBN2 GCA ITGA2B PCYT1A TBX1
